Paper: PMC4244220
Source: Rummagene, which extracts columns of genes from supplementary tables. Genes are given as human symbols even where the study used another organism, and not in the table's order.

Column: pone.0113921.s004.xls-7_vs_2_up-Unnamed_7
Caption: infection resulted in 2,161 upregulated and 3,421 downregulated genes compared with the uninfected group (**Table S2**)  Genes differentially expressed by control and PCMV-infected pig thymuses. Genes were considered to be significantly upregulated or downregulated if the fold-change was ≧2.0 or ≤-2.0. Fold change is the ratio of normalized intensities between the infected and control samples. +: upregulated, -: downregulated.(XLS)  Click here for additional data file
Genes (552): MCOLN3, TIGD4, S100A9, PCDH18, DCN, KCNA5, TTC8, ITM2A, WFDC3, MUC1, GZMA, CCR1, SOD2, ANO10, CSN2, RRBP1, AREG, HEY1, PGLYRP2, PLA1A, POMC, PEG10, RAB22A, UCHL1, SGCE, TRIM55, DNAJC19, LIPM, S100A16, SDR16C5, RPS12, DNAJA4, MBTPS1, S100A8, SMPDL3A, ALG10, FABP5, ATP8B4, PTK7, IL1A, INSIG1, IGF2BP2, IVNS1ABP, ANGPT1, CYP7B1, MMP14, TTN, RTN4, IL1B, SCG5, GCC2, LRRIQ3, DDO, TNXB, ITIH2, TOPORS, C4BPA, HYAL1, COL6A3, CFAP43, ITIH3, CTSL, MITF, TMEFF2, HSPA4L, PALM2AKAP2, THBS3, MUC20, KCNJ8, B3GNT5, RAMP2, ADSS1, NREP, LGALS8, SLC44A4, NPR1, ATP2A2, SELENOT, INPP5F, PTGER3, BMPR2, ALOX5AP, TXNIP, UQCR10, CLDN5, SSTR1, EML4, EDNRA, CACNA2D1, TCN1, ENPP1, GMPR, TRA2A, S100A14, IFRD1, SNUPN, ADGRL2, PALMD, TMEM63B, CARMIL1, SLC7A2, ALOX12, IDE, RBM8A, SEMA6D, DES, MTRES1, MFSD2A, CES3, DECR1, IGDCC3, CDHR4, INHBB, HTRA4, TPM2, HSD11B1, NEU1, SDS, EAPP, ATP1B1, FOS, EEA1, CLEC18A, TSPAN6, GADD45A, VEGFA, CAV2, SIPA1L2, SLC16A9, SCP2, LRFN5, TUFT1, PGRMC1, GFPT1, SPARC, KLF15, EIF4A2, GRAMD2A, GNAQ, TMEM59, SOCS2, IGF2, NHERF2, DSPP, MYLK, BRWD3, RYR2, NES, P2RY1, ANO6, IYD, AKAP1, CYP1A1, DIO3, SFN, TC2N, CD34, PTPRB, KCNE3, TGFB3, FOLH1, KLF9, TNFRSF12A, PLPP2, SLPI, NOP58, CXCL8, ME1, GUCY2C, TRIM13, PON2, MMP9, FUT1, MID2, DGCR2, NOS3, MOB4, ARGLU1, FLRT3, DMTN, GPCPD1, VCL, UPK1B, PIK3IP1, MS4A2, VWA7, SPARCL1, WBP11, CLIC5, RUNX1T1, SAR1B, TIMP3, ACTA2, RAB32, MET, CDO1, PRNP, ANXA4, ADGRF5, MBP, TNNI3, PTPRK, FXYD2, SDC2, LMCD1, FCN1, SCD5, MAOA, CD36, FKBP7, RIMKLB, RIMS1, PDE4B, SMARCA1, HS2ST1, CDH1, OLR1, LGALS3, HP, HOPX, EFNA4, ID4, LDLR, PCOLCE2, KRT5, SGCD, WWTR1, AKR1C4, MEST, TF, DUOX2, CXCL2, NOS2, FAM177A1, PLS3, C1QTNF3, TDRD7, LTF, CLDN6, BTG2, PDK4, TNFAIP6, SEC14L2, CYB561, CSPP1, ADGRA3, COL6A2, BAG3, FGL2, HNF1B, ANKRD22, KYAT3, KLF10, CAST, MPZL1, PTGES, FN1, EPHX2, C1QTNF2, POSTN, DKK3, ID2, A2M, SEC62, ADGRG1, RBP1, CIDEC, ID1, LAMP2, HSPA1L, GPC3, PDLIM1, MYO6, PLK2, PGRMC2, MEX3D, TGFB2, SSR1, SLC7A10, SFXN3, AGPAT3, USP7, NR4A2, UQCRB, NPTN, MGST3, GSN, SERPINB10, SUMO1, NEDD9, CDH5, ALCAM, SAV1, CRYAB, PTPRG, MGLL, EPCAM, DNAH9, FUCA2, CAT, CXCR6, RASSF8, THRA, PKIA, ANGPTL2, PATJ, DSTN, FBXO33, FXYD3, FERMT2, RADIL, CAV1, TPM4, PRDX5, SELENOK, AFF4, PLAU, PMFBP1, NCF2, ANPEP, DST, NSDHL, THBD, MGP, WNT2B, EDNRB, SIX1, FMO5, PEA15, SMARCD3, SULT1A1, PHYH, ZNF268, KLF4, CLEC7A, ADAM28, AKR1E2, LGALS1, GRB7, EEF2K, CHI3L1, SOAT1, SORT1, LDB3, PFKM, FH, NFIX, LIMK2, ACVR1, STC1, NFIL3, CFL2, VEGFD, C5AR1, CYP51A1, CLIP1, XIRP2, RNASE4, TNFRSF1B, RDX, GLO1, FMO1, CASK, EPAS1, GTF2H3, SQLE, ADAMTS1, CDKN1A, ADRB2, ANXA2, FUT2, SPTBN1, PTGR1, DAB2, ATP9A, SPINK4, GPNMB, SUSD6, GLB1L, CHCHD1, TREM1, CHSY1, CTNND1, LRRC1, AKR1C8, CASP1, ITGB8, GATA2, SYBU, TCF7L2, ENO3, DESI2, FABP4, COL8A1, PRKAA2, INSIG2, GALM, RAB11FIP1, SLC11A1, CALU, HSPA1A, SPP1, IRF6, PLEK2, WLS, YWHAQ, VCAN, RUFY2, TMCO1, NR3C2, GNA14, ST3GAL4, SERPINF1, VSIG4, GSTO1, HEBP2, SRPX, ZBTB22, SLC7A7, ARL3, CLDN11, ACTA1, KLF6, MT1A, MAPK13, PMEPA1, SCFD1, EFHC1, NME2, CCDC88A, SLC7A9, CNN1, FBXO9, CYP4F2, ENPEP, GRB10, PSMC6, MAOB, LRRC71, ANXA1, DDIT3, MYH2, PARP2, MXI1, COXFA4L2, DOCK4, MYL6, MATN2, IL15, MAGI3, IGFBP6, ENO4, GHR, ITGAV, AKAP12, ACOX2, KLF13, DHRS7, ACSL3, EFNB2, CNTLN, CRK, PIGK, CMKLR2, UAP1, GPX3, MT-ND6, RHOV, PPP1R14A, STEAP4, MYOC, BTG3, ZNF407, SH3D19, TBX3, S100A6, NPHP1, RUSC2, S100A12, GSTT1, EPHX1, CHD6, CAPN2, BMP2, SCD, ABCA3, VNN2, ALDH2, APP, MYOF, LAMP1, MYO5B, PDLIM3, CTNNA1, LMNA, PRDX6, OXR1, KRT8, DACH1, LYZ, CTNNB1, ATL1, ATP2B1, PLAC9, EMC3, BCAS1, KLHL3, DMD, TPM1, AGER, TRPV6, IFIT3, SNX16, USP32, OCLN, ATP8B1, PTPRU, UGP2, FLVCR2, ARHGAP21, RHOB, PLN, DYNLT1, MPC2, PIGR, NDP, CALCRL, VWF, NPC2, FRY, KIT, CD9, GJA4, F2, CWH43, SPEF2, FBXW4, UPK3A, EMP1, SLC5A10, MGST1, COL21A1, KANK1, TBC1D12, OXCT1, REM1, TEAD4, ZFAND5, KDR, CLDN7, EPOR, CYP39A1

Column: pone.0113921.s004.xls-7_vs_2_down-Unnamed_7
Genes (1134): SRSF11, RAD51, C2CD3, MTRES1, CAMK2G, HR, IL12B, PRRT2, RFC5, NCK2, SYK, CD247, IL6, RPS6KB1, ASPHD2, CDK1, CHRNB2, SLC29A1, ARPC1B, PLTP, BLOC1S3, TLR7, STMN1, BIRC6, RCOR1, TLR1, OPRL1, GPR63, RPL5, OSGEP, CREB3, SNX14, PPP1R14B, NOP58, TBX5, CTSZ, RACK1, RC3H2, LTA, PSMB10, PDK3, NEK2, ARF6, CCAR2, RETNLB, ACLY, BCLAF1, SLC30A5, SBNO1, EIF2AK2, KLF13, SRSF4, ZNF710, TUBB2A, COL7A1, TLK1, PTPN1, CALM1, CAPZB, ZNF385A, MX1, MGMT, RAI14, HILPDA, SMAD4, CDC42SE1, GIT2, PI4KA, CTSD, FZR1, CD80, RALGAPB, MTBP, CSNK1A1, FBXO7, JAK3, HJURP, LPIN2, NOP2, USP1, MACO1, RARRES2, KCNQ5, CD86, MSL2, PCDH11X, PHF6, PRKCB, ADSL, MASP2, IFNGR2, VCP, NLRC5, PDPK1, LY6G6F, CASP3, ACTN1, JAK2, UCP2, GATM, INCENP, NOC4L, UHRF1, IL4I1, PPP1R18, DNAJC14, MELK, UBE2J1, DBF4, CWF19L1, PSMC1, TOP1, STAT1, CRABP1, PARP14, EOMES, TMEM14A, ITPR1, CD209, KIFC1, BSCL2, ERMP1, MAP3K1, AP5M1, EPS15, LY75, EP300, AMH, SLC2A6, SEMA4F, BRCA1, PIK3C3, STAT4, POR, PRP4K, RUNX2, UBE2Q1, CS, TBC1D4, PGK1, TRPS1, PRCC, TGFB1, HCST, CLK1, GUSB, PDK1, BAG3, PES1, FSCN1, ZNF704, RHOF, PPARD, UBQLN4, DYNC1H1, TERF2, CTSB, SLC30A7, SERPINE2, NUP160, ELP6, MTHFD1, TPM2, ESCO1, AIF1, RIGI, MINPP1, NOC3L, RABGGTA, COL14A1, ADAMDEC1, EIF2B1, EWSR1, SYNCRIP, NSUN6, OAS2, SMARCC2, PRPF8, HPS1, SCARB1, NAT10, CCL20, DCAF8, PLOD2, SF1, IGFBP3, ZBTB24, TAF4B, ACTB, SEMA4D, NISCH, OTUB1, CASQ1, PAX3, ACAD10, POLR1E, ADD3, ZNF202, ERH, SPAG5, KCNAB2, SRSF9, SMAP2, C2, GDI2, RNF214, MMD, NEIL1, CRAT, POLR3D, PIK3AP1, PAPPA, IDE, ANAPC16, TAF2, LPIN1, EHMT2, PKM, RAN, ARHGAP11A, SH3GLB2, AFG2B, SLC12A6, SRSF1, PPIL2, TSR1, FYN, INTS9, GRN, WNK1, CHEK1, MMS19, RBMX, TBC1D10A, EIF2B5, HPX, CAMK4, MGAT4A, SOD1, DCAF17, GZMM, ARRB2, GLTP, GTF3C3, EIF3E, ATP2A2, VPS39, SAR1A, ETS1, PRDX4, INPP5B, COPA, CD55, DGCR2, GPX1, RPS20, ZBTB22, CD79A, SOCS6, LRIG2, LIPE, SELL, ZBTB10, FPGT, CDKN2A, SHC1, CFP, SP3, TNPO3, PITPNM2, ATP5MG, HBS1L, PNMA1, TXNRD2, DPP8, STK26, SAXO6, CSN1S1, GBP1, AGK, WAPL, SGPL1, MRPL18, STAT5B, PRDM1, CD3G, DDX3X, POU2F1, TPI1, BID, DDX21, ZNF687, AKT1, SLC11A2, AHCY, RPS23, MCM8, STAT2, MAN2C1, PSMB4, TAP2, RPIA, CPXM2, PSMD4, SGO1, COASY, RNF114, SAMSN1, TLE3, AARS2, SPAST, PAX7, CD69, BLM, CBL, USP7, PTBP3, NOLC1, HIVEP1, IFNGR1, EMC9, EXOSC3, NUP43, PCNA, NAA25, C12orf43, WDR3, AKAP13, NCR3, TDP1, RNF4, NUDT18, CA9, IRF7, DGAT1, B3GALNT1, RBP7, MLH3, SLC35A3, GPI, CSTF1, F5, SHOC2, PEX14, CYP21A2, KIF11, RPSA, SMC4, GLUD1, HIF1A, ATG4D, DHX32, UBR5, GOT1, NIP7, OASL, SYTL3, CAPRIN1, ZNF692, ACSL1, PPP4R3A, RELA, FKBP15, SELE, PRPF40A, USP15, TUBGCP4, TRIM38, CD8A, RPL32, IPO5, CCNE1, RAB14, PARP6, SEC22B, POLG, PSME1, VPS33A, RPL36AL, IL12RB1, ATRIP, INTS6, ALG5, RRM2B, CCL19, GBA1, HPSE, CLDN12, SERPINB1, RPL10A, ADCK5, DICER1, PROCR, GZMH, RPL12, NDST2, PDE3A, PDZD8, ZNF644, FCRLA, ARHGAP25, ELL3, IMPA1, SMARCB1, MT-ND1, DOK1, SDHA, GTF2I, TM7SF3, MDH2, TNFSF13B, UBR7, TCHP, ANKS1A, MTX1, NEIL3, TLR10, ICOS, GUCA2A, ZNF451, AKR1A1, ARNT, PTBP1, CCNB2, UBA52, RBL1, RCCD1, NLN, PLAT, KIF20A, DIABLO, FANCI, TLR8, MB21D2, ATXN7, CENPF, RPUSD3, LIPA, MSH2, SIRT1, NELFE, BCL9, STK38, SIT1, BECN1, MDM2, XPO7, CENPI, RXRB, CHD2, ZNF79, KPNA2, SF3A1, RNASE6, CERS2, SP1, PCDH15, TAB1, STAT6, PHACTR3, WDR26, NOL9, MT-CYB, RBM38, ANP32E, PNN, ANKZF1, CD81, NKRF, VPS28, YLPM1, WDHD1, IFI44, TSPO, MBTPS1, APTX, MUS81, CORO1C, SGK3, SLC3A2, STIL, ATP5F1B, INA, BUB3, IGSF8, CEP78, CERS6, EIF4ENIF1, PIM1, SH2B3, TNIP1, MED12, RPL29, TTC13, GYS2, RPL18, TFEB, RPN2, ST8SIA4, KHDRBS3, AKR1B1, NSMAF, BRPF3, PRR14L, CPSF7, CCDC6, LINGO1, PNLIPRP1, ARID4A, CCS, DGKA, RPL30, CLN3, CD274, PRKAR2A, PPP2R1B, NTRK2, FLT1, BCO2, IKBKB, SLC7A3, RFX5, NCK1, FABP6, NUP188, BTG1, RNF5, HCRT, POLL, PRKACB, MEOX2, CYB5B, PAFAH1B1, CDK4, TNNI2, GNAS, CHFR, NCAPH2, PRMT5, KSR1, USP45, CDC42, C1S, RAD51AP1, DENND4B, MMP11, PIKFYVE, CRYZL1, LRP8, ERCC1, DBT, CD40, TDRD10, CD72, DNAJB12, ARG2, DPYD, CNTRL, NME1, IKBKG, IARS2, MRPS11, SMG7, SOX18, BCL2A1, RGS5, EIF4A1, ARHGEF2, ACTR2, ADNP, ABLIM1, ANKRD13A, NASP, MRTFA, CMKLR2, SCML4, EIF4G1, EGF, POLA2, ST6GALNAC2, PITPNB, AURKB, MTRR, DGCR8, CCND3, CACNB4, MT-CO3, CCDC88C, VCAM1, LY86, RAP2A, ANAPC5, PUF60, CUTA, CD3D, PTTG1, KPNA5, MT-ND5, PTPN2, TIPARP, OVGP1, ARPC5, CREB1, TRMU, HDLBP, ITGAL, MT-ND4, AP1B1, CHGA, POLR2I, GATAD2B, BIN1, SERPINB9, NUBPL, LRRC8C, PRMT6, CDKAL1, NUP133, NAA15, STK17B, PHIP, DHX58, SEC61A1, ZFYVE26, IL7R, PEPD, MAP3K7, ATG5, CCK, MAP2K1, PDLIM3, DNAJB11, PGM1, PAN3, ZBTB26, SON, POT1, UFD1, ATXN2L, TFIP11, SEPHS2, C1QTNF6, ADM5, AP4E1, MEF2B, HSPD1, MAPRE1, PDCD1LG2, DDX18, NR2C2, DTNBP1, FKBP5, SETDB1, ESD, LEF1, HNRNPAB, ORAI1, SAMHD1, NLGN3, C4A, DRG1, SMPD4, SERPINE1, HMGB1, HNRNPA1, KCTD20, NPEPL1, LRP10, HEATR5B, TLR2, HEBP1, JPH4, TANGO2, MC1R, IL6ST, KPNA6, FBXO21, MT-ATP6, PROX1, IL2, ZBTB2, DKK1, TRPC4AP, FRRS1, CCL4, RASAL2, ATXN1, CCNK, CCL8, ATF7IP, RFTN1, CCNB1, RING1, NCKAP1L, WDFY2, PMAIP1, SELENOP, CIDEA, QDPR, SEC23A, SEH1L, CLK3, SIRT7, KLHDC3, GOLGA3, FADS2, CTSK, SLAMF6, PTK2B, LRIF1, BZW1, MTF2, ALDH18A1, TSC22D2, DDI2, BAG6, SLC26A6, MT-ATP8, HIGD2A, CDC25C, TRARG1, PAG1, XIAP, HELLS, SUPT16H, RANBP1, SART3, CDC20, KCNA3, TMEM106C, SLN, CHORDC1, ZNF335, APOE, KPNA3, MRC1, DNMT1, PPP2R5D, IREB2, USP10, URB2, SAMD9, PRPF19, DOK2, CXCL12, PRNP, SRPK3, NPM2, TUBA4A, POFUT4, CDH13, MLXIP, ZRSR2, GUCA2B, ABCB7, ACO2, GABBR1, PIK3R5, NUP155, CHUK, PRPF39, COPS4, LCOR, CIT, TOMM20, BIRC5, CTLA4, CHD1, RAE1, PARP1, CDK5RAP2, ARHGAP30, FKBP4, PPP2R1A, HMG20A, N4BP2L1, ZFYVE19, MOXD1, POLR2B, DENND2D, CDCA3, NFATC1, CPT1A, IL6R, ASF1B, NR2F2, AGO2, NUP98, GNAI2, PPP2R5B, SLC16A1, TCN2, CAPN10, HTR4, CD19, USP8, MYBL2, UPB1, GBF1, MYCBP2, ACTR3, SENP5, FCHO1, TANK, TAP1, SLA2, SRSF2, MED23, IL2RG, SLC23A2, CC2D1A, NFYB, PCBD1, ZNF217, QTRT2, PARP11, TLR6, PDCD4, USP47, ANGPTL4, SRP54, ELP1, MME, ST6GAL1, PECAM1, TMOD3, ZNF292, MKNK1, STAT5A, RPS15, LNPEP, CDS2, MRPL2, ZPBP2, GNPAT, CLPS, ZNF7, SLC7A1, FCN2, NUP153, WDFY3, MEF2C, TRMT2A, CHST15, ARL6IP5, RPS16, FOXO1, NCAPD2, HVCN1, CDK2AP1, NELFCD, PSEN1, SRPK1, TRA2A, MAPK14, IGF2R, BCAS4, REV1, UBA1, FUT8, OGT, GORASP2, CXCL9, CEP95, MADCAM1, PSTPIP1, NUP214, SEC23IP, ATP1A2, PCK1, MAT2B, PIGA, PDHA1, APOBEC3F, KYAT3, RBM5, PPP1CB, COPB2, RAPGEF6, CHEK2, MTERF3, EGFL8, DLGAP5, TRIM26, RNF31, CDK5RAP1, ENC1, CXCR4, ACTR5, TRAF6, PRMT3, SOS2, CNOT1, ANAPC1, SRSF6, APOC3, ATP5F1A, FCHSD1, SLC35B3, PTPN6, NCF1, LIMK2, DEPDC5, RBM39, CD4, ACAN, RPP30, CD40LG, EGLN1, MSX1, STMN2, MSRB1, PAN2, SECISBP2, KPNA4, TTF2, HADHA, TCF19, PML, SLC5A10, TRIM37, IL18, CDH23, ADSS2, SLC25A6, HCLS1, GPX4, USP18, PBK, BAZ1A, H2AZ1, PRELID3B, AURKA, MAN2A1, SSH1, ZNF76, PARP12, RASA2, CPN1, PISD, CD1D, AQP3, DHX35, UBD, JAK1, LCK, CGAS, NHERF1, NFATC2, SLC39A5, KDM2A, DKC1, ANGEL2, TGS1, UCHL5, VAV2, ABHD2, ACTA1, GOT2, SNRPC, MLH1, SF3B1, IGSF1, TUBE1, NCOA7, PTCD3, RORA, CD2, DEF6, MIPEP, IDH2, TXNRD1, TTC14, NDUFB9, GPANK1, TRPM7, OAZ1, IVD, TKT, NCOR1, CYBRD1, DSCC1, MSS51, XRCC1, RASGEF1A, IFITM1, ASB6, IL16, PSMD1, CASP10, MTFR2, ENTPD1, FUNDC2, GRB2, P4HA1, CLU, TRMT6, HEATR1, USF1, DAPL1, DDX52, GZMK, CD8B, RNF111, IDH3A, TLN1, LCP1, DLGAP4, GLS, KIF15, CIZ1, LY9, MIF, ATP5PB, HSD3B1, MOCS3, SMNDC1, KLHL31, NCOA3, DDX39B, BLOC1S6, ATM, NLRC3, CCL21, EDC3, IRF3, PRUNE1, LPCAT4, MYC, CPNE1, SETD3, INPP4A, AP1G2, CYP19A1, GOLGA4, DCT, SFXN1, NFKB1, TASP1, TRAF5, DCPS, CAPN1, SFRP4, PLCD4, ZNF558, PARK7, HMGA1, ARL6IP4, IFI16, BRPF1, FAU, AGO1, POC5, MGP, CDK10, KDM5A, FASTKD4, RANBP9, PTEN, SLC25A3, ARPC2, TUBA1B, GUCY1A1, ATAD1, MIOX, WBP11, JPT1, COPZ1, ADK, PSMB8, API5, STX16, ARPC3, IFI30, RHOT2, FLOT1, BCL9L, QTRT1, STXBP2, BST2, SLA, ADIPOR2, ADAM17, NSD1, ACE, ABCF1, CD74, TUT4, CPT1B, PPARG, ITPK1, ARRB1, TUBGCP3, APEX1, MMP19, ZFTRAF1, PTGDS, TNF, MCM3, MPI, EEF1G, GRM4, DDX6, ISG15, RSF1, WDR46, HMGB2, FASN, REPS1, ITGA4, GCM1, YWHAZ, EP400, HUS1, RCSD1, TIPE2, ATL3, CD3E, GALNT7, COPS2, IGFBP4, PIK3CG, VARS1, ZBTB1, SLC15A2, CTHRC1, PPP5C, PLA2G7, TYK2, KLF12, CSN2, ITGB2, RHOG, CDCA7
